Paper: PMC13594936
Gene lists read by software from the paper's tables and supplementary files (Rummagene). Names were converted to human gene symbols, whatever the organism studied; row order is not kept.

Column: mmc5.xlsx-Sheet1-Gene
Genes (7): ACACA ACLY CNBP FABP4 FASN GATA6 SQLE

Column: mmc9.xlsx-lncRNA1_unique_proteins-Gene
Genes (154): ABCB7 ACTN4 AGPAT3 AIMP2 AKAP1 AKR7A2 ALDH3A2 ALDH9A1 ALG2 AP3D1 ARF6 ARPC4 BCL9 BYSL CAPN6 CAPZA1 CCT3 CD7 CHTOP CNBP COL5A2 COL6A3 COPG1 CPNE8 CRABP1 CRAT CSNK2A1 CTSK CUL3 CYB5A DDX21 DDX6 DECR1 DEK DNAJA3 ECH1 EIF1AX EIF2B4 EIF3H EIF5B ELAVL1 ELOVL5 EMC3 ENDOD1 ERLEC1 ERO1A ERP29 ERP44 ETF1 FAF2 FARSA FASTKD4 FMR1 FN1 GET3 GSPT2 HADHA HDAC1 HDLBP HNRNPA1 HPGDS HS2ST1 HSDL2 IDH2 IGF2BP3 INTS1 ITPRID2 JMY KIF5B LARS1 LGMN LPCAT1 LPP LRRFIP1 MAP1B MAP1S METAP1 METAP2 MFN2 MIOS MMGT1 MRPL12 MSH2 MSI2 MTA2 MYBBP1A MYO1H NAA15 NDUFS3 NDUFV2 NPEPL1 NT5DC2 NUP155 OAT OSBP P4HA1 PCCA PDGFRB PEBP1 PFN2 PGAM5 PGK2 PLOD1 POGLUT3 PRPF19 PRPF8 PSMA6 PSMB2 PSMB5 PSMD14 PSPC1 PURG RAB21 RALA RAP1B RBFOX2 RBMXL3 RBP7 RCN2 RDH14 REEP5 RPL19 RPL21 RSL1D1 RSU1 S100A10 SCFD1 SEC24A SEPTIN9 SF3B3 SFXN4 SKP1 SLC35E1 SMU1 SNRPB2 SNRPD1 SPHK1 SQLE SRBD1 STIP1 SUCLG1 SUN2 TCP1 THBS1 TMED3 TMEM165 TMEM35A USF3 WFS1 XRCC5 YBX3 YIPF4 YME1L1 ZNF326

Column: mmc10.xlsx-表达量差异详情表_DiffExpress_G_RSEM_DES-Gene_Name
Genes (259): A2M ABCA8 ABRAXAS1 ACE ADH1C ADH6 AGT AHSG ALB ALDH8A1 ALDOB AMBP AMPH AMY2A ANKRD33B AOC1 APLNR APOA2 APOA4 APOB APOC3 APOF APOH APOLD1 ARRDC3 ASNS ASPDH ATP7B AWAT1 BAMBI C1QL2 C2 C3 C4A C5 C6 C8A C8B C8G C8orf34 CAPSL CASP7 CBS CCN5 CCNB3 CCSAP CDH1 CDH6 CDK1 CDKN1C CDO1 CENPK CFI CGN CILP2 CLDN15 CLDN2 COCH CPB2 CPN1 CST7 CUX2 CYP1A2 CYP2C18 CYP3A4 CYP3A5 CYP4A22 CYP7A1 DCLK2 DDIT4 DDX60 DEGS2 DHRS13 DKK2 DNAJB1 DNAJC12 DPYS DUSP15 EDN1 ELMO3 ELOVL2 ERCC6L F10 F12 F2 F7 F9 FADS6 FAH FAM20A FBP1 FBXO32 FBXO48 FETUB FGA FGB FGF1 FGFR2 FGG FMO4 FMOD FOXA1 FRMD7 FTCD FZD5 G6PC1 GABRD GADD45B GC GFRA3 GFRA4 GJB1 GLDC GNAO1 GP1BB GRHL2 GRM7 HABP2 HGD HMGCS2 HNF4A HOXD9 HPD HPGDS HPX HRG HSD17B13 HTR1B IGFALS IL36R INPP5J IRS2 ITIH2 ITIH3 JUN KCNK13 KHK KIF4B KLHL38 KMO KNG1 KPNA2 KRT18 LCAT LEAP2 LMNB1 LRRC10B LRRC49 MAB21L1 MAP6 MBL2 MCOLN2 MELK MKI67 MLXIPL MMRN1 MSTN MTTP MTUS2 MYH7B NANOS1 NME4 NMNAT2 NQO1 NR0B2 NR1H4 NR1I3 NT5DC4 NTN1 NXNL1 ORM1 P2RY4 PAH PANX1 PEX11G PHGDH PIGR PIMREG PLEKHA6 PLG PLK4 PLPPR4 PLXNA4 PM20D2 PPARG PPDPFL PRKACA PRR5L PRSS2 RAB37 RBM43 RELN RFLNA RGS16 RGS9BP RRM2 SALL4 SCRN1 SEC14L2 SERPINA10 SERPINC1 SERPIND1 SLC13A5 SLC15A2 SLC25A10 SLC25A21 SLC25A25 SLC27A2 SLC2A2 SLC35F3 SLC39A5 SLC43A2 SLC4A8 SLC51A SLC51B SLC6A12 SLCO1A2 SLCO1B3 SLIT2 SMC2 SMLR1 SPINK5 SPP2 STAB2 STK32C SUCNR1 TAT TBX19 TBX5 TC2N TDO2 TDRKH TF THEM4 THRSP TK1 TM4SF4 TM6SF2 TMEM132B TMEM37 TMEM74 TMEM82 TMPRSS6 TNS4 TP53TG5 TTC36 TTR TYW2 UBE2T UBE2U UGT1A1 UGT2A1 UROC1 VTN VWCE XDH XPNPEP2 ZFAND2A ZNF385C

Column: mmc11.xlsx-表达量差异详情表_change456-Gene_Name
Genes (153): ABCG5 ABCG8 ABLIM2 ACKR4 ACOT12 ACSBG1 ACTG2 ADRA1D ANKDD1A ANKRD9 AOX1 APBB1IP ARHGAP36 ARHGEF1 ARL2 ARMC10 ARMH4 ATAD5 ATP10B ATP13A5 ATP2B2 ATP6V0D2 ATP6V1G3 BBOF1 CACNA2D1 CALHM6 CBY1 CCDC17 CCNJL CCR9 CDH13 CELF3 CERS6 CETP CHKA CHST4 CLIC3 COL17A1 COL4A4 CSF3 CYP1A1 CYP2C18 CYP3A5 CYP7A1 DIO2 DKK2 ETV3L FAM110C FANCB FANCL FBXL2 FGF10 FHL1 FHL5 FKBP5 FMOD GABRB2 GALNT17 GALNT3 GJB2 GLUL GPD1 GPR50 GREM2 GRPR GYG2 HHIP HMCN1 HMMR HSPA5 HSPB9 IFIT5 ITGB8 JCHAIN KCNC2 KCNG2 KCNQ1 KCNT1 KRT14 KRT17 LMNA LRRC34 MAB21L2 MAEL MAP3K8 MCM9 MINAR1 MOGAT1 MSC MTMR7 MUSTN1 MYCN NEFH NKPD1 NOS1 NOXO1 NPY4R NR4A1 NT5E NTNG2 NUP210L OR52B2 OTOF PAPPA PCDHA6 PCDHA7 PCSK4 PDE2A PDIA2 PDILT PI15 PKDREJ PLAC8L1 PLCXD3 PLIN1 POSTN PSD2 PTGDS PTPRQ RAB23 RGS8 RNF207 RSAD2 SHANK2 SIK1 SLC1A7 SLC2A12 SLC7A11 SNRPD2 SNTG1 SOCS3 SORCS3 SOX10 SSTR1 ST6GALNAC2 STC2 STK32B SUSD3 SYNM TCFL5 TDRKH THEMIS THY1 TMEM158 TMEM273 TMSB15B TNXB TRIQK TSHZ3 VSTM5 XKR9 ZBTB32 ZNF185
